Paper: PMC8263617 (part 2 of 2)
Gene lists read by software from the paper's tables and supplementary files (Rummagene). Names were converted to human gene symbols, whatever the organism studied; row order is not kept.

Column: 41598_2021_93080_MOESM1_ESM.xlsx-Supplemental_Table_S10-Unnamed_12
Caption: mapping rates to the reference genome of individual samples, are listed in Supplemental Table **S1**  Supplementary Information
Genes (75): ADCY2, AHCYL1, ANKRA2, AQP11, ARMH4, ATP6V1B2, B4GAT1, BEGAIN, CA8, CAMKMT, CBLN4, CHP1, CHST8, COPS3, CREG2, CRHBP, CROT, DPYSL4, EBF4, ECEL1, FBXL16, FNDC10, FRMPD1, GBE1, GFRA2, GINS1, GPR85, GPRIN1, GPX3, HLCS, INPPL1, IRF2BP2, KCNT1, LIG3, LOC728392, LRFN1, LRFN2, LRRC73, MAGEF1, MAP2K1, NECAP1, NPTX2, NPY5R, NR2F2, NRSN2, NUMBL, PDYN, PDZD4, PELI3, PGM5, PGRMC1, PLD3, PRKAR1B, PRPS1, PTCH2, RALYL, RAMP3, RTP5, SBK1, SCG2, SEMA3G, SLC27A3, SLC32A1, STK3, STRIP1, SVOP, TAFA5, TBC1D31, TBXAS1, TEK, TEX10, TMEM35A, TSPYL2, UBE2N, ZCCHC12

Column: 41598_2021_93080_MOESM1_ESM.xlsx-Supplemental_Table_S10-Unnamed_13
Caption: mapping rates to the reference genome of individual samples, are listed in Supplemental Table **S1**  Supplementary Information
Genes (155): ABCA3, ABCB1, ACTL6B, ADAMTS13, ADCY2, AHCYL1, AK5, AMPD2, ANKRA2, ARHGEF4, ARMH4, ATP6V1C1, ATXN10, B4GAT1, BAIAP3, BEGAIN, BTBD10, CA8, CACNG7, CAMK1G, CAMKMT, CARD14, CBLN4, CHD4, CHP1, CHST8, CMBL, CNN3, COL5A3, COPG2, COPS3, CPNE7, CROT, CSTPP1, DCLRE1A, DHRS13, DIRAS3, DLGAP3, DPF1, DPYSL4, ECEL1, EDNRA, ESYT3, FADS3, FAM131A, FBXL16, FGD3, FNDC10, GBE1, GFRA2, GFRA4, GPR68, GPR85, GPRIN1, GPX3, HLCS, HNRNPA2B1, HPCAL4, ICAM5, INPPL1, IRF2BP2, KCNT1, LAMP5, LIG3, LINGO2, LOC728392, LRFN1, LRRC73, LRRN4CL, LY6H, MACROH2A1, MAGED1, MAGEF1, MAP2K1, MAP2K4, MAPRE3, MBOAT7, MBTPS1, MST1R, MYH7, NCDN, NDUFAF6, NECAP1, NGB, NPTX2, NPY5R, NRSN2, NTS, NUMBL, PCK2, PDE2A, PDYN, PDZD4, PFN2, PGRMC1, PHYHIP, PLD3, PLK2, PLPPR2, PNCK, POR, PPEF1, PRKAR1B, PRPS1, PTPRN, PTPRR, PYCR2, RAB40B, RAE1, RAMP3, RANGAP1, RASAL1, RESP18, RGMA, RTP5, SALL1, SCG2, SEPTIN5, SEZ6L2, SGSM3, SLC1A6, SLC22A17, SLC25A14, SLC25A17, SLC26A11, SLC27A3, SLC29A4, SLC35F4, SLC7A3, SLC7A4, SNX12, SST, STK3, STK32C, STRIP1, STX1A, SUMO3, SVOP, TAFA5, TARS3, TBC1D31, TBXAS1, TMEM130, TMEM163, TMEM35A, TMEM43, TMEM59L, TOMM70, TSPYL2, TUSC3, UBE2N, URGCP, VEGFA, VWA7, ZCCHC12

Column: 41598_2021_93080_MOESM1_ESM.xlsx-Supplemental_Table_S10-Unnamed_14
Caption: mapping rates to the reference genome of individual samples, are listed in Supplemental Table **S1**  Supplementary Information
Genes (34): B4GAT1, CAMKMT, CHP1, CHST8, EBF4, EXOSC2, FNDC10, GBE1, GPR85, GPRIN1, GPX3, HDGF, HLCS, HRH3, IRF2BP2, LOC728392, LRFN1, LRRC73, MAP2K1, NPTX2, NPY5R, NRSN2, PDYN, PRKAR1B, PROSER2, PTCH2, RTP5, SCG2, SEMA3G, SLC27A3, STK3, TAFA5, UBE2N, ZCCHC12

Column: 41598_2021_93080_MOESM1_ESM.xlsx-Supplemental_Table_S10-Unnamed_15
Caption: mapping rates to the reference genome of individual samples, are listed in Supplemental Table **S1**  Supplementary Information
Genes (93): ADCY2, AHCYL1, AK5, ANKRA2, AQP11, ARMH4, ATP6V1B2, B4GAT1, BEGAIN, CA5B, CA8, CAMKMT, CBLN4, CHP1, CHST8, CNN3, COPS3, CREG2, CRHBP, CROT, CWF19L2, DCLRE1A, DPYSL4, EBF4, ECEL1, EXOSC2, FBXL16, FNDC10, FRMPD1, GBE1, GFRA2, GINS1, GPR85, GPRIN1, GPX3, HLCS, HRH3, INPPL1, IRF2BP2, KCNT1, LGI2, LHFPL6, LIG3, LOC728392, LRFN1, LRFN2, LRRC73, MAGEF1, MAP2K1, NECAP1, NFE2L2, NPTX2, NPY5R, NR2F2, NRSN2, NUMBL, PDYN, PDZD4, PELI3, PGRMC1, PIGR, PLD3, PNCK, PRDM8, PRKAR1B, PRPS1, PTCH2, RALYL, RAMP3, RGMA, RTP5, SBK1, SCAMP5, SCG2, SEMA3G, SLC27A3, SPRYD3, SST, STK3, STRIP1, SUMO3, SVOP, TAFA5, TBC1D31, TBXAS1, TEK, TEX10, TMEM163, TMEM35A, TSPYL2, TXNDC5, UBE2N, ZCCHC12

Column: 41598_2021_93080_MOESM1_ESM.xlsx-Supplemental_Table_S10-Unnamed_16
Caption: mapping rates to the reference genome of individual samples, are listed in Supplemental Table **S1**  Supplementary Information
Genes (250): ABCA3, ABCB1, ACTL6B, ADAMTS13, ADAMTSL4, ADCY2, AHCYL1, AK5, AMIGO2, AMPD2, ANKRA2, AQP11, ARG2, ARHGEF4, ARMH4, ATP6V1B2, ATP6V1C1, ATPAF1, ATXN10, B4GALNT1, B4GAT1, BAIAP3, BEGAIN, BLCAP, BTBD10, BTBD2, CA5B, CA8, CACNG7, CALY, CAMK1G, CAMKMT, CAMKV, CAPN5, CARD14, CBLN1, CBLN4, CCKBR, CD59, CDCA7, CDKN1A, CHD4, CHODL, CHP1, CHST8, CMBL, CNN3, CNRIP1, COL5A3, COPG2, COPS3, CPNE7, CREG2, CRHBP, CROT, CSF1, CSTPP1, CWF19L2, DCLRE1A, DCTN1, DDN, DDX24, DHRS13, DIRAS3, DLGAP3, DOC2A, DPF1, DPYSL4, EBF4, ECEL1, EDN1, EDNRA, ELP3, ESYT3, EXOSC2, FADS3, FAM131A, FBXL16, FGD3, FNDC10, GABRA5, GBE1, GFRA2, GFRA4, GPR68, GPR85, GPRIN1, GPX3, HCRTR2, HLCS, HMGB3, HNRNPA2B1, HPCAL4, HRH3, HSPA9, ICAM5, INA, INPPL1, INTS9, IRF2BP2, IRX6, JAM2, KCNAB3, KCNJ10, KCNK2, KCNT1, KLHL21, LAMP5, LGI2, LIG3, LINGO2, LOC728392, LRFN1, LRFN2, LRRC73, LRRN4CL, LY6H, MACROH2A1, MAGED1, MAGEF1, MAP2K1, MAP2K4, MAPRE3, MBOAT7, MBTPS1, MMP17, MSANTD1, MST1R, MYH7, NCDN, NCF4, NDN, NDUFAF6, NECAP1, NFE2L2, NGB, NNAT, NPTX2, NPY5R, NR2F2, NRSN2, NSG2, NTS, NUMBL, NXN, PAXBP1, PCK2, PCSK2, PDE2A, PDYN, PDZD4, PELI3, PFN2, PGRMC1, PHYHIP, PIANP, PIK3R2, PLCH2, PLD3, PLK2, PLPPR2, PNCK, POR, PPEF1, PRDM8, PRKAR1B, PRPS1, PSD, PTCH2, PTPRN, PTPRR, PYCR2, RAB26, RAB40B, RAE1, RALYL, RAMP3, RANGAP1, RASAL1, RBP4, RESP18, RGS14, RGS6, RHBDD2, RMC1, RNF112, RNF26, RTP5, SALL1, SCAMP5, SCG2, SEMA3G, SEPTIN5, SEZ6L2, SFT2D3, SGSM3, SLC1A6, SLC22A17, SLC25A14, SLC25A17, SLC26A11, SLC27A3, SLC29A4, SLC35F4, SLC7A3, SLC7A4, SNX12, SPARCL1, SPRYD3, SST, STIM1, STK3, STK32C, STRIP1, STX1A, SUMO3, SVOP, SWT1, SYNPR, SYT5, TAFA5, TARS3, TBC1D25, TBC1D31, TBXAS1, TEK, TERT, TIPE3, TMEM130, TMEM163, TMEM35A, TMEM43, TMEM59L, TMX1, TOMM70, TSPYL2, TTC39A, TUSC3, TXNDC5, UBE2N, UNC5A, URGCP, VEGFA, VSTM2A, VSTM2L, VWA7, WNT2B, ZCCHC12, ZNF180, ZNF385A

Column: 41598_2021_93080_MOESM1_ESM.xlsx-Supplemental_Table_S10-Unnamed_17
Caption: mapping rates to the reference genome of individual samples, are listed in Supplemental Table **S1**  Supplementary Information
Genes (383): ABCA1, ABTB1, ACTA2, ACTMAP, ACVR2B, ADAM8, ADPRS, AGER, AHCTF1, AK4, AKAP11, AKAP6, AKT3, ALG12, ALKBH6, ANKEF1, ANKRD16, ANKRD45, ANXA7, AP4E1, APAF1, APC, ARFGEF1, ARHGAP1, ARHGAP5, ARHGEF12, ARHGEF16, ARID4A, ASCC3, ASMTL, ASXL2, ATAD2B, ATG4B, ATG7, ATRNL1, ATRX, ATXN1, AXIN1, B3GNT3, BCAN, BCAT1, BNIP2, BPNT2, BPTF, BRAF, BRI3, BTAF1, BTBD7, C1orf54, C5orf63, CACNA2D1, CAMTA1, CASP3, CASP4, CATSPERQ, CCDC141, CCDC171, CCDC18, CCDC186, CCDC88A, CCDC88B, CCDC92, CCNT2, CD19, CDK5RAP3, CERS6, CFB, CHD8, CHIC1, CHRNA7, CISH, CLTC, CNOT1, COPZ2, COX19, CPEB3, CPT1B, CSNK1G1, CSPP1, CTDSPL2, CTSS, CTSZ, CUL3, DBR1, DCAF10, DCAF11, DDAH2, DDI2, DEDD, DENND1C, DENND5B, DGKB, DGKQ, DMPK, DNAJC27, DNAJC4, DNM3, DNPEP, DOCK7, DOK1, DOK5, DOK6, DPP8, DPY19L4, DUSP18, EDEM3, EIF2B4, EIF4EBP1, EPHA7, FAM169A, FAM174C, FARS2, FBN2, FCGRT, FGD2, FGD6, FH, FHIP1B, FHIT, FOXB1, FOXRED1, GABRB1, GAK, GATA2, GFPT1, GNL1, GPR158, GRM5, GSAP, GSDMD, GSK3B, GTF2A1, GUCD1, GUCY1A1, HAPSTR1, HCFC2, HDHD5, HEATR5A, HEATR5B, HECTD1, HGFAC, HGH1, HIPK3, HLTF, HS1BP3, HSF1, HSPA4L, HTRA2, HYCC2, IFT80, IGFBP6, IL17RC, IL18BP, IL6ST, IPO7, IRAK1, IRF8, ITGB7, ITSN1, IWS1, JRKL, JTB, KCNH3, KCNN3, KCNQ3, KDM8, KIAA2013, KIF2A, KIF5C, KLHL15, KMT2A, KNTC1, LAMA3, LATS1, LHX1, LLGL2, LMOD1, LRRK2, LSR, LSS, LY6E, LY6G5B, MAOA, MAP2, MAP4K1, MAP9, MAPK1IP1L, MAPKAPK3, MBD5, ME2, METAP1, MGA, MIER2, MIOS, MKS1, MLX, MPP7, MRPL38, MTX1, MYCBP2, MYDGF, MYL12B, MZT2B, NBEA, NCKAP1, NEBL, NFKBIE, NIN, NLE1, NMRK1, NOP56, NR2C1, NSD1, NSUN5, NUFIP2, NUP42, NUP50, NUP85, OGFRL1, OPA1, OSER1, OTUD4, P3H1, PAK4, PBRM1, PCDH15, PCDH18, PCLO, PCNT, PCOLCE, PDIA4, PEX11G, PHIP, PHKA1, PJA2, PLCD1, PLCE1, PLD4, POLR1G, POLR1H, PPIG, PPM1A, PRCP, PRELID3A, PREX2, PRKAA2, PRKCB, PRMT6, PROS1, PRPF40B, PRPSAP1, PRSS53, PRX, PSME4, PTPN4, PURG, PYROXD2, QSER1, R3HCC1, RAB22A, RAB34, RAB5IF, RABGGTA, RAD23A, RALB, RAPH1, RASGRF2, RASSF8, RBM12, RBM19, RBM26, RBPMS, REPS2, RGL2, RHBDD3, RIF1, RNF10, RNF111, RO60, RPRD2, RPS19BP1, RPS23, RPS6KA3, RSBN1, RSF1, RYR2, S100A4, SAMD12, SAP25, SBF2, SBNO1, SCN8A, SENP7, SEPTIN11, SFPQ, SIKE1, SKP2, SLC12A6, SLC19A1, SLC25A27, SLC25A36, SLC25A39, SLC30A4, SLC39A13, SLC49A3, SLC4A7, SMC5, SMC6, SMG1, SMIM1, SNX13, SNX17, SOCS4, SORL1, SQSTM1, SRSF11, ST6GALNAC4, ST8SIA4, STAG1, STARD4, STRBP, STXBP5, TAGAP, TAMALIN, TASOR2, TBL1XR1, TEAD2, TENM1, TENM3, TMC8, TMEM106B, TMEM150A, TMEM186, TMEM38B, TMF1, TMOD2, TNK2, TNRC6B, TRIM38, TRMT61A, TRPM7, TRPS1, TSEN2, TST, TTPAL, TUFT1, UBN2, UBR1, UBR3, UBR5, UNC13C, UNC80, UPK3B, UQCC1, UQCRC2, USP24, VAMP5, VAMP8, VPS35L, WNK4, WRN, WWP1, YIF1B, YTHDC2, ZBTB1, ZBTB11, ZBTB48, ZC3H3, ZDHHC12, ZDHHC14, ZFHX3, ZFHX4, ZFYVE16, ZFYVE27, ZMYM4, ZNF248, ZNF292, ZNF304, ZNF518A, ZNF654, ZNF692, ZNF784, ZYG11B

Column: 41598_2021_93080_MOESM1_ESM.xlsx-Supplemental_Table_S10-Unnamed_18
Caption: mapping rates to the reference genome of individual samples, are listed in Supplemental Table **S1**  Supplementary Information
Genes (447): ACADS, ACOT9, ACTR3B, ADAM11, ADAR, ADD2, ADGRL1, AFDN, AIG1, AIMP1, ALG1, ALKBH3, ALYREF, AMFR, ANAPC16, ANKS3, AP5Z1, APOE, ARAP1, ARFIP2, ARHGAP20, ARHGEF11, ARHGEF9, ARL6IP4, ARMC5, ARMH3, ASAP2, ATE1, ATG5, ATMIN, ATP2B3, ATP5F1B, ATP5MF, ATP5PF, ATP6V0E2, ATP6V1A, ATP8B2, B4GALT5, BCAM, BCL7C, BCORL1, BLOC1S2, BMAL1, BMPR1B, BNIP1, BOLA1, BORCS6, BRCC3, BTBD9, BTF3, C11orf71, C11orf98, C1QBP, C2orf76, C6orf136, CACNG2, CACYBP, CADPS, CBFA2T3, CBX1, CCDC106, CCDC124, CCDC191, CCDC51, CCL14, CDK2AP2, CDK4, CEP85, CEP89, CERS4, CIAO2A, CIT, CLCN4, CLK3, CLSTN1, CLUH, COG8, COMMD3, COPS5, COPS9, COPZ1, CPOX, CRAT, CRIM1, CSDC2, CSF2RB, CSGALNACT2, CTTN, CUEDC2, CYTH2, DBI, DCLK2, DDX49, DEGS1, DGKG, DHRS11, DIPK2A, DISP2, DKC1, DNAJB11, DNAJC18, DNAJC9, DNASE2, DOCK8, DPYSL3, DRAP1, DRG1, DTX4, DUSP23, EED, EIF2S2, EIF3E, EIF3M, ELFN2, ELP1, EMC4, ENDOG, ERAS, ESYT2, ETFA, ETHE1, EVC, EXOSC1, EXOSC8, FAM110D, FAM219A, FAR2, FBXL18, FBXO33, FBXW7, FGF1, FGFR1OP2, FICD, FKBP3, FOXK2, FTL, FUBP1, GABARAP, GABRB3, GALNT2, GATD1, GLRX3, GLS, GLYR1, GNA11, GNE, GNG5, GNPAT, GPANK1, GPC5, GPM6A, GPR12, GPR137C, GPR161, GRAP, GRIA1, GRWD1, GSE1, HDAC9, HIRIP3, HIVEP2, HOMER3, HSPA13, HSPB1, HSPE1, HUWE1, IAH1, IFI35, IGF2R, ILKAP, ING5, INKA1, INPP4A, INPP5E, INPP5K, INSR, IPPK, KANSL2, KAT6B, KCNQ2, KDELR1, KHK, KIAA1549L, KIF7, KLHL3, KPNA3, KXD1, LARP1B, LDLRAD4, LENG9, LEPR, LPIN1, LPIN2, LRCH1, LRIG1, LRP1, LRRC14, LRRK1, LRRTM4, MAP2K5, MCF2, MCF2L2, MED10, METTL17, METTL25B, MINDY2, MLLT1, MMP16, MMP24, MPDU1, MRPL19, MRPL37, MRPL54, MRPL58, MRPS18B, MRTFB, MTMR12, MTPN, MTRR, MYRIP, NAA20, NADK2, NAV3, NAXD, NDUFB3, NDUFS6, NDUFV2, NF2, NFKB2, NFKBIB, NME6, NOTCH2, NPTXR, NR2F6, NRG3, NRM, NRP2, NSA2, NSF, NT5C, NT5DC3, NTAQ1, NTM, NUBP1, NUDT1, NUDT16L1, NUDT18, NUDT21, OARD1, OCEL1, OGFOD2, OLFM3, OSBPL11, OSGEP, OSTF1, P2RX4, P2RY1, PAFAH1B2, PANX1, PARVA, PBX4, PCBP1, PCDH1, PCNA, PDCD2, PDIK1L, PDP1, PER2, PIGU, PIP4K2B, PIP5K1C, PITPNA, PITPNM3, PKN3, PLCG2, PLPP3, PLXNA1, PMM2, PNPO, POLL, PON2, PPAN, PPIL3, PPM1E, PPP1CA, PPP2CB, PPP2R5B, PRAF2, PRCC, PRDM4, PRDX1, PRDX6, PRKACA, PRKCI, PRPF6, PRPF8, PRR19, PSMA3, PSMD13, PSME3IP1, PTEN, PTPRE, PTPRO, RAB3D, RAB6B, RAI14, RANBP1, RBM45, RCC1, RDH5, RECQL5, RGMB, RIMBP2, RIMKLB, RIMS4, RNASEL, RNF7, RP2, RPA3, RPL24, RPL35, RPS27L, RPS9, RSKR, RSPRY1, RTCA, RWDD1, S100B, SACS, SAFB, SART1, SAT2, SCAF1, SCAPER, SCMH1, SCRG1, SCRIB, SDSL, SEC24D, SELENBP1, SEMA5A, SEZ6L, SF3B4, SGIP1, SH3PXD2B, SHANK1, SHARPIN, SIDT1, SIN3B, SKIC2, SLBP, SLC12A9, SLC13A5, SLC16A14, SLC25A15, SLC25A20, SLC35E1, SLC45A4, SLC60A1, SLC6A17, SLC7A6, SLC7A6OS, SLIRP, SLITRK5, SLX4, SMAD7, SMDT1, SMG6, SMIM11, SMPD4, SNRNP35, SNRNP70, SNX15, SPCS2, SPON1, SPRY4, SPTBN1, STX1B, SUPT7L, SV2A, SYNM, TADA2B, TADA3, TAOK3, TARS2, TBC1D16, TCAP, TCTN3, TENT4B, THAP11, THAP3, TIMM21, TKT, TMEM107, TMEM169, TMEM179B, TMEM181, TMEM223, TMEM234, TMEM242, TMEM50A, TMEM59, TMEM64, TMEM80, TPGS1, TRADD, TRAF3, TRIM9, TRIR, TRMT9B, TRMU, TRNAU1AP, TRPC1, TRRAP, TTC1, TTYH3, TUB, TUBA1A, UBL7, UCHL3, ULK1, UNC119, UNC119B, UNC13A, UPP1, USP15, USP40, UTP3, UVSSA, VANGL2, VAV2, VDAC2, VSTM5, WASHC3, WDR37, WHR1, WWTR1, YWHAG, ZDHHC24, ZER1, ZFPM2, ZMYND8, ZNF280B, ZNF432, ZNF512, ZNF524, ZSWIM5

Column: 41598_2021_93080_MOESM1_ESM.xlsx-Supplemental_Table_S12-Unnamed_1
Caption: mapping rates to the reference genome of individual samples, are listed in Supplemental Table **S1**  Supplementary Information
Genes (13): ASS1, CBLN1, DNAJC14, DPYSL4, KLHDC8A, LOC728392, LRRC3B, RALYL, RTP5, SCG2, TSPYL2, ZMYND10, ZNF467

Column: 41598_2021_93080_MOESM1_ESM.xlsx-Supplemental_Table_S12-Unnamed_2
Caption: mapping rates to the reference genome of individual samples, are listed in Supplemental Table **S1**  Supplementary Information
Genes (8): AMZ1, ENTREP3, LOC728392, LRRC3B, RTP5, SCG2, TBC1D8, USP27X

Column: 41598_2021_93080_MOESM1_ESM.xlsx-Supplemental_Table_S12-Unnamed_3
Caption: mapping rates to the reference genome of individual samples, are listed in Supplemental Table **S1**  Supplementary Information
Genes (496): A2M, AARS1, ABCA3, ABCF3, ABHD11, ABHD14B, ABHD8, ABR, ACOT7, ACTR1A, ADCY8, ADM, ADSS1, AFG3L2, AGAP3, AHCYL1, ALDH1L2, ALDH7A1, ALDOB, ANGPT4, ANGPTL7, ANKIB1, ANKRD9, ANTXR2, ANXA6, AOX1, AP1M1, AP2M1, ARF5, ARHGAP17, ARHGEF4, ARMC6, ASB2, ASRGL1, ATP13A2, ATP5F1B, ATP6AP1, ATP6V0D1, ATP6V1C1, ATP6V1G2, BAZ1A, BFAR, BICDL2, BLM, BOK, BRD8, BTBD17, C2orf80, C3, C3orf18, C5orf15, C7orf25, CA5B, CA8, CAMSAP3, CARD6, CARMIL2, CARNS1, CASC3, CBLN2, CCDC127, CCDC136, CCDC181, CCDC57, CCDC80, CCDC82, CCDC92, CCR1, CD14, CD180, CD247, CD44, CD86, CD99, CDC37L1, CDK5, CDKN2D, CENPI, CHGB, CHN1, CHSY1, CITED2, CLDN11, CLK4, CLTRN, CNKSR3, COBL, COL1A1, COMTD1, COPS3, COPS7A, COX10, CPNE7, CPT1C, CPTP, CRYBB1, CSRP2, CSTPP1, CTC1, CYP4V2, DARS1, DBNDD1, DCAF6, DCAKD, DCLK3, DDA1, DDR1, DDX54, DGKQ, DHRS13, DHRS3, DLL1, DMP1, DMWD, DNAH7, DNAJA3, DNAJC11, DOK7, DRC4, DRC9, DUSP26, DYNLL2, DYNLT3, EEF1A2, EFEMP1, EFNA3, EIF4A2, EMCN, ENO2, ENTPD6, ERBB2, ERLIN2, ESPNL, EXT1, EYA2, F13A1, FA2H, FAM43B, FARSA, FAXC, FBLN1, FBXL16, FBXO10, FBXO15, FBXO9, FGF9, FGL2, FGR, FHOD3, FJX1, FLOT2, FMNL3, FMOD, FNDC10, FNDC4, FOXP4, FSD1, FUT8, GABARAPL1, GABRD, GALNT14, GALNT17, GAP43, GAPDH, GAS2, GGT7, GJA5, GLB1, GNAI3, GOLGA7B, GOT1, GPC1, GPI, GPR162, GPR34, GPR37, GPS1, GPSM2, GRB14, GRIPAP1, GRTP1, GTF2IRD1, HABP4, HARS1, HAUS5, HBQ1, HEPACAM2, HHIP, HNRNPH3, HNRNPR, HPCA, HPGD, HS3ST1, HSPA8, IDH3B, IGBP1, IGSF21, IL16, IL17RB, IMPA1, INPP5D, INTS13, ITGA7, ITGB4, KBTBD4, KCNC4, KCNF1, KCNJ11, KCNJ12, KCNK12, KCNK4, KCNN1, KCNV1, KCTD17, KDM3A, KGD4, KHNYN, KIFAP3, KLC1, KLC2, KLHL27, KPNA2, LGALS4, LHFPL4, LMTK3, LNP1, LPCAT4, LRPPRC, LRRC49, LRRC73, LUC7L2, LYPLAL1, MAGEE2, MAP3K12, MAPK11, MAPK8IP2, MAPRE3, MARCHF3, MARCHF8, MASP1, MBD4, MBD6, MDH1, MED9, MEIS1, METTL3, MIMS2, MINDY1, MLH3, MLLT11, MMP15, MOB3A, MOB3C, MPP1, MRPL16, MTA2, MTCH2, MTHFD1, MYC, MYH11, MYPOP, NAB2, NCAPG2, NCKIPSD, NDEL1, NFS1, NGFR, NIPSNAP1, NR2F1, NRBP2, NRN1, NWD1, NXT2, OLA1, ORAI2, OXA1L, P4HA3, PABPC4, PALB2, PALMD, PAMR1, PANX2, PC, PCGF3, PCNX4, PDHB, PDHX, PDK2, PDZD7, PGAM1, PGM5, PGP, PHYHIP, PICK1, PIGV, PINK1, PITPNM1, PLCB2, PLCL2, PLPBP, PNMA8A, POLD3, POLDIP3, POLR1E, POLR1F, POR, PPM1J, PPP1R36, PPP2R1A, PPP2R5B, PPP5C, PRDM8, PRDX3, PRKAR1B, PRKCQ, PRKCZ, PRMT6, PRPS1, PRRT3, PSME3, PTAFR, PTBP1, PTCH2, PTGES2, PTK2, PTP4A3, PTPRN, PUS7, QPCTL, RAB11FIP3, RAB35, RAB3A, RABGGTA, RAC2, RASD1, RASGRP4, RASSF5, RASSF7, RBM22, RBM5, RCN1, RDH12, REEP2, RELL2, RELT, RFX2, RITA1, RLBP1, RNF10, RNF13, RNF175, RNF19B, RNMT, RORC, RPA1, RPS6KA4, RSRC1, RTN2, RTN4R, RTTN, SART3, SAXO6, SCAMP5, SDCBP2, SERPINE2, SGSM3, SHB, SHC2, SHISA5, SIRPA, SLA, SLC14A1, SLC16A1, SLC19A3, SLC25A14, SLC25A17, SLC25A25, SLC25A3, SLC25A5, SLC26A11, SLC27A4, SLC2A11, SLC30A3, SLC37A1, SLC40A1, SMO, SMS, SMU1, SMYD3, SNAP25, SNCB, SNX18, SNX22, SOCS2, SPATA2L, SPG7, SPICE1, SRP54, SRSF1, SSBP2, ST3GAL3, ST7L, STARD3, STK32C, STMN2, STMN3, STRIP1, STX1A, SULF2, SULT4A1, SYNC, SYNGR3, SYP, SYT3, TACC2, TBC1D19, TBX2, TFPI2, TGFB3, THY1, TLE5, TLR4, TM6SF1, TMCO6, TMEM144, TMEM145, TMEM163, TMEM178A, TMEM200C, TMEM231, TMEM25, TMEM35A, TMEM38A, TMEM59L, TMOD4, TOLLIP, TOM1, TOMM40L, TOMM70, TOP3A, TP53BP2, TPI1, TPST2, TRA2A, TRAFD1, TRAP1, TRAPPC14, TRAPPC9, TRIM32, TRPM4, TSPAN13, TTC9B, TUBA1B, TUBA4A, TUBA8, TUBB, TUBB3, TXNIP, UBE2G2, UBFD1, UNC45A, UQCC1, UROC1, USP1, USP5, UTP25, VAC14, VDAC1, VPS26B, VRK2, VSIR, VSNL1, VWA5B2, WDHD1, WDR12, WDR4, WIPI1, YBX1, YJEFN3, YTHDC1, YWHAB, ZC3H10, ZC3H3, ZDHHC14, ZDHHC9, ZFP2, ZFP36L1, ZMAT4, ZMYND12, ZNF256, ZNF34, ZNF362, ZNF385A, ZNF419, ZNF502, ZSCAN26

Column: 41598_2021_93080_MOESM1_ESM.xlsx-Supplemental_Table_S12-Unnamed_4
Caption: mapping rates to the reference genome of individual samples, are listed in Supplemental Table **S1**  Supplementary Information
Genes (377): A2M, AARS1, AASDH, ABCA3, ABHD14B, ABHD8, ACOT7, ACTR1A, ADCY8, ADM, ADSS1, AHCYL1, AIRIM, ALDOB, ANGPT4, ANGPTL7, ANKIB1, ANTXR2, ANXA6, AP1M1, AP2M1, ARHGAP17, ARHGEF4, ARMC6, ATP5F1B, ATP6AP1, ATP6V0D1, ATP6V1C1, ATP6V1G2, BAZ1A, BFAR, BICDL2, BLM, BTBD17, C2orf80, C3, C5orf15, CA5B, CA8, CARD6, CARMIL2, CARNS1, CCDC127, CCDC181, CCDC57, CCDC9, CCDC92, CCR1, CD14, CD247, CD86, CDC37L1, CENPI, CGN, CHGB, CHST9, CLDN11, CLK4, CLTRN, CNKSR3, COBL, COL1A1, COMTD1, COPS3, COX10, CPNE7, CPT1C, CRYBB1, CSRP2, CYP4V2, DBNDD1, DCAF6, DCLK3, DDA1, DDX54, DGKQ, DHRS13, DHRS3, DLL1, DMP1, DMWD, DNAH7, DNAJC25, DRC9, DUSP26, DYNLL2, DYNLT3, EEF1A2, EFEMP1, EFNA3, EIF4A2, ELFN1, EMCN, EPB41L4A, ERBB2, ERLIN2, EYA2, FA2H, FADS6, FAM43B, FARSA, FAXC, FBLN1, FBXL16, FBXO10, FBXO9, FGF9, FGR, FHOD3, FJX1, FMNL3, FMOD, FNDC10, FNDC4, FOXP4, FUT8, GALNT14, GAPDH, GAS2, GGT7, GJB2, GLB1, GNAI3, GOT1, GPC1, GPR162, GPR34, GPR37, GPS1, GPSM2, GRB14, HARS1, HAUS5, HBQ1, HEPACAM2, HHIP, HNRNPH3, HNRNPR, HPGD, HR, HSDL1, HSPA8, IARS2, IDH3B, IGSF21, INPP5D, INTS13, ITGA7, ITGB4, KBTBD4, KCNF1, KCNJ11, KCNJ12, KCNK12, KCTD17, KDM3A, KIFAP3, KLC1, KLC2, KLHL27, KPNA2, L3HYPDH, LBH, LGALS4, LMTK3, LNP1, LPCAT4, LRPPRC, LRRC73, LUC7L2, LYPLAL1, MAGEE2, MAP3K12, MAPK11, MAPK8IP2, MARCHF8, MASP1, MBD4, MDH1, MED9, MEGF11, METTL3, MIMS2, MINDY1, MLH3, MLLT11, MMP15, MOB3A, MOB3C, MPP1, MRPL16, MTA2, MTCH2, MTHFD2L, MYH11, MYPOP, NCAPG2, NCKIPSD, NDEL1, NGFR, NIPSNAP1, NR2F1, NXT2, ORAI2, OXA1L, PABPC4, PALMD, PAMR1, PC, PCGF3, PCNX4, PDHB, PDHX, PDZD7, PGAM1, PGM5, PHYHIP, PIAS3, PICK1, PIGR, PLCB2, POLD3, POLDIP3, POLR1E, POR, PPP2R1A, PRDM8, PRKAR1B, PRKCZ, PRMT6, PRPS1, PSAP, PSME3, PTAFR, PTBP1, PTCH2, PTGES2, PTP4A3, PTPRN, QPCTL, RAB11FIP3, RAB35, RABGGTA, RAD54L, RASD1, RASSF7, RBM22, RCN1, RDH12, RELL2, RELT, RFX2, RITA1, RLBP1, RNF10, RNF175, RORC, RPS6KA4, RSRC1, RTN4R, RTTN, SART3, SAXO6, SCAMP5, SDCBP2, SETD9, SFRP2, SH3BP1, SHB, SHC2, SHMT1, SLC14A1, SLC16A1, SLC19A3, SLC25A14, SLC25A25, SLC25A3, SLC25A5, SLC26A11, SLC27A4, SLC2A11, SLC37A1, SMO, SMS, SMU1, SMYD3, SNX18, SNX22, SOCS2, SPATA2L, SPG7, SPICE1, SRP54, SRSF1, SRSF3, SSBP2, ST3GAL3, ST7L, STMN2, STMN3, STRIP1, STX1A, SYNC, SYP, SYT3, TBC1D19, TBX2, TFPI2, TGFB3, THY1, TLE5, TM6SF1, TMCO6, TMEM144, TMEM145, TMEM163, TMEM178A, TMEM200C, TMEM231, TMEM25, TMEM35A, TMEM38A, TMOD4, TOM1, TOMM70, TOP3A, TP53BP2, TPI1, TRA2A, TRAP1, TRAPPC14, TRAPPC9, TRIB2, TRIM32, TSPAN13, TTC9B, TUBA1B, TUBA4A, TUBA8, TUBB3, TULP3, TXNIP, UBE2G2, UBFD1, UNC45A, UQCC1, USP1, USP5, UTP25, VAC14, VDAC1, VPS26B, VPS35L, VRK2, VSNL1, VWA5B2, WDHD1, WDR12, WDR4, WIPI1, YBX1, YJEFN3, YTHDC1, YWHAB, ZBTB49, ZC3H3, ZDHHC14, ZDHHC9, ZFP36L1, ZMAT4, ZMYND12, ZNF256, ZNF34, ZNF362, ZNF385A, ZNF419, ZSCAN26

Column: 41598_2021_93080_MOESM1_ESM.xlsx-Supplemental_Table_S12-Unnamed_5
Caption: mapping rates to the reference genome of individual samples, are listed in Supplemental Table **S1**  Supplementary Information
Genes (21): BEGAIN, CACNB3, CBLN4, CDR2, CHD5, COCH, GPX3, GUCY2C, KIF17, LRRC8D, MTCH1, NKD2, NUMBL, PDZD4, PGRMC1, PLD3, PTPN5, PWWP3A, RND1, TAFA5, ZCCHC12

Column: 41598_2021_93080_MOESM1_ESM.xlsx-Supplemental_Table_S12-Unnamed_6
Caption: mapping rates to the reference genome of individual samples, are listed in Supplemental Table **S1**  Supplementary Information
Genes (588): AAAS, ABCB6, ACE, ACKR3, ACOT8, ACSM5, ADAMTS10, ADAMTS4, ADCK1, ADISSP, ADORA2A, ADPRM, AFG1L, AHCY, AKNA, AKTIP, ALB, ALDH18A1, ALDH1L1, ALDOA, ALDOC, ALMS1, ANGPTL2, AOC3, AP1S1, AP2A2, AP3M1, AP5B1, ARC, ARHGDIG, ARHGEF25, ARMC9, ARPC5L, ARSK, ASAH1, ASCL1, ASIC4, ASL, ATF1, ATP5F1C, ATP6V0C, B3GAT3, B4GALT3, B4GAT1, BBLN, BCHE, BCLAF3, BEST1, BEX5, BIRC3, BLVRB, BMERB1, BNIP3, BTBD6, C10orf90, C2orf42, C3AR1, C4orf46, C6orf163, C8orf48, CALCOCO1, CALCR, CAMK4, CAMKMT, CARD10, CASP8, CAV1, CBR1, CCDC169-SOHLH2, CCDC40, CCDC85C, CCN1, CCNG2, CCT2, CD109, CD302, CDIP1, CDK5RAP1, CFL2, CHD4, CHDH, CHGA, CHI3L1, CHMP7, CHPF, CHPF2, CIAO1, CIB2, CLCC1, CLCN7, CLEC2L, CLTB, CNEP1R1, CNN1, CNN3, CNOT6, CNTRL, COG6, COL13A1, COL14A1, COL27A1, COL5A3, COL6A3, COX7B, COXFA4, CPM, CPXM2, CRELD1, CROT, CRTAP, CRY1, CSNK2A2, CSPP1, CTCF, CTNNA1, CTNNA3, CTSA, CTXN1, CUL9, CWC22, CYC1, CYCS, DAB2, DAPK3, DCAF12, DCLRE1A, DDHD2, DDN, DDX41, DDX5, DDX51, DDX56, DHRS4, DHX29, DHX37, DIPK1B, DNAH12, DOCK7, DOLK, DPH5, DPP3, DPYD, DSEL, DTNB, DTX3, DYRK1B, DYRK3, EAF2, EBF4, ECSIT, EFNA2, EFTUD2, EGFL7, EIF2B3, EIF3I, EIPR1, ELF2, ELMOD3, EMD, ENDOG, ENPP2, ENTPD1, ENTPD2, EPHB1, ERBB3, ERI3, ESCO1, EXOC1, EXOSC2, FABP3, FAF1, FAHD1, FAM131C, FAM149A, FAM167A, FAM171A2, FAM216A, FAM241B, FAM53C, FANCC, FARS2, FBLN5, FBXO7, FERMT2, FGF13, FHL1, FKBP8, FLOT1, FRAT2, FTSJ1, FXR1, FXYD7, FZD3, GADD45A, GADD45B, GALNT6, GALT, GAS2L1, GAS6, GBA1, GCA, GDI1, GDPD5, GET3, GIN1, GINS1, GJB6, GLB1L, GLDC, GLO1, GLRX, GLYCTK, GMPPB, GOLGA4, GORASP2, GPAT3, GPN2, GPR137, GRAMD2B, GRIK1, GSPT2, GTF3C2, HAGH, HARS2, HAUS6, HDAC5, HDGF, HDHD2, HEPACAM, HEXB, HHATL, HIC1, HIGD1A, HLCS, HNRNPDL, HPS4, HRAS, IBA57, ICAM3, IDH2, INPPL1, INTS7, IRF2BP2, ITGA5, ITGB5, ITM2C, ITPKC, JARID2, KCNAB3, KCNG2, KCTD7, KIAA2013, KIF24, KIF26A, KIF9, KLHL20, KLK4, LAMA1, LANCL1, LANCL2, LAPTM4B, LDHB, LEO1, LETMD1, LIMA1, LMBR1L, LMO1, LMTK1, LPCAT3, LRFN4, LRIF1, LRP3, LRRC1, LRRC56, LRRC75A, LRSAM1, LTA4H, LYPLA2, LYRM9, MAK16, MAP2K3, MAP7D3, MAPDA, MARCHF2, MARCHF9, MAT2A, MBOAT7, MBTPS1, MCUB, MECR, MFAP1, MFN1, MGRN1, MIB2, MIGA2, MLST8, MMACHC, MMP14, MNMIP1, MOG, MON1A, MOSPD2, MRPL2, MTCP1, MTERF1, MTG2, MTIF3, MTMR11, MTRFR, MYL12A, MYO10, MYO1D, MYO1E, NAP1L4, NAPA, NARS2, NCAPD2, NCKAP1L, NDE1, NDST2, NDUFA11, NDUFS7, NECTIN3, NELFA, NELFB, NFKB1, NFYB, NINJ1, NKD1, NLRP1, NME2, NMRK1, NOC2L, NOD1, NOG, NOP2, NOSTRIN, NPC1, NR1D1, NRDC, NSL1, NT5C2, NT5C3B, NTPCR, NUDT12, NUMA1, NUP54, OAF, OLFML2B, ORC2, ORMDL1, OSBP2, P2RY12, PA2G4, PAK4, PAPSS1, PARD6A, PAX8, PCDH18, PCF11, PCOLCE2, PCYOX1L, PDE1A, PDGFB, PEBP1, PELI1, PEPD, PEX5, PEX7, PFKL, PGM1, PGRMC2, PHB1, PHB2, PHF2, PIBF1, PIGW, PIK3R4, PKD2L1, PLK2, PLK4, PLPP4, PLXNB2, PLXNB3, PNN, PODN, PODXL2, POGK, POLR2E, POLR3D, POMT1, PPP1R37, PPP1R3F, PPP2R3A, PRAM1, PRDX2, PRELP, PRIM1, PRMT2IP, PRMT5, PROB1, PROSER3, PRPF19, PRPF3, PRPF38B, PRPF40A, PRSS23, PSAT1, PSEN1, PSEN2, PSMC3, PSME4, PTPRK, PTRH1, R3HCC1L, RAB4A, RABEP1, RABL3, RAC3, RARA, RASAL1, RASL11B, RBAK, RBM12B, RCSD1, RDH13, RDH14, RECQL, RESP18, RETREG2, REV1, RFC1, RGS11, RHBDL1, RHNO1, RHOQ, RIOK3, RIOX1, RNF138, RNF139, RNF208, RNPC3, ROGDI, RPH3AL, RPN2, RPS6KA5, RRAS2, RTL8C, RUVBL1, SAMM50, SAPCD2, SCUBE2, SDCBP, SDHA, SDHD, SEH1L, SELENOT, SEMA4C, SEMA5B, SEMA6D, SEPTIN10, SERTAD4, SFRP1, SGCB, SH3GLB1, SH3TC2, SHC1, SIAH1, SIRT1, SIRT6, SLC19A1, SLC1A3, SLC1A6, SLC22A6, SLC25A38, SLC25A4, SLC29A1, SLC30A7, SLC31A1, SLC33A1, SLC35F5, SLC39A11, SLC39A3, SLC9A9, SMC3, SMIM15, SMIM3, SMOC1, SNRNP25, SNX25, SOBP, SOX8, SPAG1, SRD5A3, STOML1, STOX1, SURF6, SVEP1, SVOP, SYNDIG1, SYT11, TAF9, TASOR, TASP1, TBC1D10B, TBC1D5, TBCE, TCOF1, TEK, TELO2, TESK2, TFCP2, TFIP11, TGFBRAP1, THOP1, TIMM13, TIMM17A, TIMP4, TINAGL1, TJP3, TLR7, TMEFF1, TMEM158, TMEM168, TMEM240, TMEM266, TMEM39B, TMUB1, TNFSF9, TNIP1, TOB2, TOR2A, TRAF6, TRIB1, TRIM11, TRIM5, TRIM7, TRIT1, TRMT13, TSEN2, TSPYL5, TTC21B, TTC9, TTLL1, TTLL4, TUBG1, TUBG2, UACA, UGDH, UNK, UPK3B, UQCRC1, VAPB, VCAN, VDAC3, VMP1, VPS18, VPS51, VWC2, WASF2, WASHC5, WDFY4, WDR1, WDR3, WDR87, WIPI2, XPO1, XRCC4, ZDHHC16, ZFP57, ZFP62, ZFYVE27, ZIC2, ZMYND19, ZNF140, ZNF184, ZNF19, ZNF197, ZNF22, ZNF283, ZNF318, ZNF326, ZNF354B, ZNF397, ZNF511, ZNF74, ZW10, ZZZ3

Column: 41598_2021_93080_MOESM1_ESM.xlsx-Supplemental_Table_S12-Unnamed_7
Caption: mapping rates to the reference genome of individual samples, are listed in Supplemental Table **S1**  Supplementary Information
Genes (34): ADCY4, CNN2, DENND4B, DUSP22, DYDC2, EHD2, EIF1B, ESS2, EZH1, FAAP100, IPO11, ITGAM, KLHDC9, LYN, LYSMD2, MAGEF1, MPC1, MRPL3, PPP1R14C, PTPRC, REXO4, RHEB, SBNO2, SCG3, SELENON, SLC16A13, SLC38A10, TBC1D2, TLN1, TRNT1, UBE2V1, UBE2V2, UQCRC2, YARS1

Column: 41598_2021_Article_93080.nxml--Gene_symbol
Caption: Compared with calves on MOD, a HI plane of nutrition altered the expression of **3**  Gene ID, gene symbol, gene name, and fold change of most upregulated and downregulated (fold change > 2) differentially expressed genes (DEGs) in the remaining hypothalamic tissue of heifer calves on high vs moderate planes of nutrition (q < 0.05)ORM1COL15A1CDH17CHRNB3ANO3LXNNGFRMDGA1RGS14CTXN3DUSP9BAIAP3SCN5ASNCGGABREOXTCAPN6HPOTOFTMEM176BPENKNKX2-1CALCBHCRTSCGNAVP
Genes (26): ANO3, AVP, BAIAP3, CALCB, CAPN6, CDH17, CHRNB3, COL15A1, CTXN3, DUSP9, GABRE, HCRT, HP, LXN, MDGA1, NGFR, NKX2-1, ORM1, OTOF, OXT, PENK, RGS14, SCGN, SCN5A, SNCG, TMEM176B

Column: 41598_2021_Article_93080.nxml--Upstream_regulator
Genes (15): AVP, CALCB, CARTPT, CGA, EGR1, GAL, HLA-DQB1, ISG15, KMT2A, MSX1, NPY, OXT, PRL, SCGN, TAC1
